Gene lists read by software from the paper's tables and supplementary files (Rummagene). Names were converted to human gene symbols, whatever the organism studied; row order is not kept.

Genes (75): ABCA12 ACACA ACAP2 AGAP1 AKIRIN1 AKNA C6orf132 C8orf76 CAMKMT CAMTA1 CDK14 CHSY1 CTBP2 DDX6 EIF5B ELMO3 EP300 EPB41L4B FIBCD1 FNBP1L FOSL2 GCN1 GTF2IRD2 HDAC3 HDGF HIPK2 IGF1R IL6R KLF13 KMO LDLRAD2 LRMDA LYPLA2 NAPRT NUAK2 PAM PCNT PGS1 PLCG1 PPP3CA PRKRIP1 RIOK1 RPS3 RRP12 RRP15 RRP1B SACK1D SACM1L SART3 SEC14L1 SEMA5B SETD5 SIRT5 SIRT6 SMIM7 SND1 SNRNP40 SNX29 STAU1 STK3 STX5 SYNE2 TAF1 TFRC TLE3 TNKS2 TRIOBP TSC2 UNKL UQCC2 URB2 USP9X VPS25 VPS26B ZMIZ1
Column: supp_gks197_nar-00105-v-2012-File011.pdf-0-gene_locus
Caption: Supplementary Data

Paper: PMC3384319
